Paper: PMC10243549
Gene lists read by software from the paper's tables and supplementary files (Rummagene). Names were converted to human gene symbols, whatever the organism studied; row order is not kept.

Column: Table_2.csv--Gene_Symbol
Caption: was used to predict the putative targets of miR-503 and applied these predicted targets (**Table S3**)  The miRDIP predicted target genes of miR-503  Click here for additional data file
Genes (907): ABCA1 ABCF2 ABLIM1 ACHE ACOX1 ACSL4 ACTR2 ACVR2A ACVR2B ADAM10 ADAMTS1 ADAMTS3 ADAMTS5 ADAMTS6 ADAMTSL1 ADGRL1 ADSS2 AEBP2 AFAP1 AGO1 AGO3 AGPS AHCYL2 AIFM1 AK4 AKAP11 AKIRIN1 AKT3 AMER1 AMMECR1L AMOT AMOTL1 ANK3 ANKIB1 ANKRD12 ANKRD13B ANKRD46 ANKRD52 ANKS1A ANKZF1 ANLN AP2B1 AP3D1 APLN APP AQP11 ARCN1 AREL1 ARFGAP2 ARFGEF2 ARHGAP20 ARHGAP35 ARHGAP5 ARHGDIA ARID5B ARL2 ARL3 ARL5B ARMC1 ARNT ARPP19 ARRDC4 ASAP1 ASB1 ASB6 ASH1L ATG14 ATG5 ATG9A ATOSA ATP11A ATP6V1A ATP6V1B2 ATRX ATXN2 B4GALT5 BACE1 BAIAP2 BAZ2A BBC3 BCAP29 BCL11A BCL11B BCL2 BCL9 BCL9L BCR BDNF BIN1 BLCAP BMPR1A BNC2 BPTF BRPF3 BRWD1 BSN BTAF1 BTBD3 BTBD9 BTF3 BTLA BTRC BZW1 C12orf76 C1orf21 C2orf69 C2orf72 CAB39 CACNA1I CACNB1 CACUL1 CADM1 CALM1 CALU CAMSAP2 CANX CAPN6 CAPRIN1 CAPZA2 CARD10 CASR CAST CBFA2T3 CBX4 CBX5 CC2D1B CCDC6 CCDC88C CCND1 CCND2 CCND3 CCNE1 CCNJ CCNT2 CCNYL1 CD28 CD2AP CDC14A CDC14B CDC25A CDC27 CDC37L1 CDC42 CDC42SE2 CDCA4 CDK17 CDK5R1 CDK6 CDON CDS2 CEP350 CFAP45 CHAC1 CHD6 CHD7 CHD9 CHEK1 CHIC1 CHPF CHRNE CLCN4 CLCN5 CLDN1 CLDN12 CLIP4 CLTC CMC4 CMPK1 CNKSR3 CNNM2 CNOT6L CNTNAP1 COBLL1 COP1 COXFA4 CPD CPEB2 CPEB3 CPEB4 CREB5 CREBL2 CREBRF CRIM1 CRK CRKL CSDE1 CSMD1 CSPG5 CTDSP2 CTDSPL CTIF CTNNA1 CTNNBIP1 CTNND1 CUL2 CUL3 CXCL10 CYB561 CYB561D1 CYP26B1 DAG1 DAGLA DCAF10 DCAF7 DCAF8 DCLK1 DCP1A DCP2 DCTN5 DDX10 DDX3X DDX3Y DDX54 DENND4A DENND6A DESI1 DESI2 DGCR2 DIAPH1 DIAPH2 DICER1 DIXDC1 DLGAP2 DMPK DMTF1 DNAAF9 DNAJA2 DNAJC16 DNAJC5 DOCK4 DOT1L DSC2 DSEL DYNC1I1 DYNC1LI2 DYNLT3 DYRK1A DYRK1B DZIP1 E2F3 E2F7 EDA EED EGLN2 EIF2B5 EIF4A2 EIF4B EIF4E EIF4G1 EIF6 ELL2 ELOVL6 EMC6 ENSA EPB41L4B EPHA7 ERBB4 ERLIN2 ESRP1 ETV1 EVL EXT1 EXTL3 EYA1 EYA4 EZH1 FAM110C FAM135A FAM171A1 FAM81A FAM91A1 FANCA FASN FBXL18 FBXO21 FBXO33 FBXW7 FCHSD2 FEM1C FGF2 FGF7 FGFR1 FHDC1 FKBP5 FKRP FMNL3 FNDC3B FOSL1 FOSL2 FOXK1 FOXP2 FRS2 FRY FSTL1 FSTL4 FUBP1 FYRD1 G2E3 G3BP1 GABARAPL1 GABRA1 GABRB2 GALNT7 GAN GANAB GAREM1 GATAD2B GDA GDAP2 GHR GIGYF1 GLCE GLS2 GNAI3 GNAQ GNB1 GOLGA1 GORASP2 GPATCH8 GPCPD1 GPR63 GRB2 HDAC2 HDGF HECTD1 HECTD4 HELZ HIGD1A HIPK2 HIVEP2 HMGA2 HNRNPA1 HNRNPA2B1 HNRNPDL HOXB4 HOXD1 HS6ST2 HSPA12A HSPA4L HSPG2 IGF1 IGF1R IGF2BP3 IHH IKBKB IL17RD INF2 INSR INSYN2A IP6K1 IPO7 IPO9 IPPK IRAK2 IRF2BP2 ISLR ISM2 IST1 ITPRIPL2 JADE1 JADE2 JARID2 JOSD1 JOSD2 KALRN KANK1 KBTBD2 KCNC2 KCNJ2 KCNQ5 KCTD8 KDSR KIF1B KIF1C KIF21A KIF21B KIF23 KIF5A KIF5B KIF5C KLF7 KLHDC10 KLHDC8B KLHL18 KLHL2 KLHL26 KLHL3 KMT2D KPNA1 KPNA3 KY LAMC1 LAMP2 LAMP3 LARP1 LCA5 LDLRAD4 LHX4 LIMD1 LITAF LMTK1 LPP LRBA LRCH4 LRP6 LRRC58 LRRFIP1 LRRK1 LSM11 LTBP1 LURAP1L LUZP1 MACF1 MACIR MAFB MAFK MAGIX MAP2K1 MAP2K4 MAP2K7 MAP3K4 MAP3K7 MAP4 MAP7 MAPK1IP1L MAPK3 MAPK8IP2 MAPT MARCHF9 MBNL2 MCC MCU MECP2 MED1 MED26 MEOX2 MEPCE MEX3C MFAP3L MFN2 MGAT4A MIB1 MIDEAS MIDN MIEF1 MIER3 MIGA1 MIGA2 MINDY2 MKNK1 MMP16 MNT MOB3B MOB4 MOSMO MOV10 MPP2 MTCH2 MTHFR MTMR11 MTMR3 MYB MYBL1 MYCL MYEF2 MYH10 MYLK MYO1C MYO5A N4BP1 NAA15 NAA25 NACC2 NANOS1 NAV1 NBEA NBR1 NCOR2 NDP NEBL NECTIN1 NEDD4L NEK10 NEO1 NF1 NFE2L1 NIN NISCH NKD1 NKX2-1 NMNAT2 NMT1 NOL4 NOL4L NOTCH2 NPEPPS NR2C2 NRG1 NRP2 NRXN3 NSD2 NSMF NTNG2 NUFIP2 NUP50 NUP98 NUTF2 NYNRIN OCRL OMG ONECUT2 OTP OTUB1 OTUD4 PABIR1 PAFAH1B1 PAFAH1B2 PAG1 PALM2AKAP2 PAM PAN3 PAPOLG PAPPA PARD6B PARM1 PAX2 PCDH9 PCDHA1 PCDHA10 PCDHA11 PCDHA12 PCDHA13 PCDHA2 PCDHA3 PCDHA4 PCDHA5 PCDHA6 PCDHA7 PCDHA8 PCDHA9 PCDHAC1 PCDHAC2 PCF11 PCGF5 PCMT1 PCNX1 PDAP1 PDCD4 PDCD6IP PDE11A PDIK1L PDLIM5 PDPK1 PEX13 PGM2L1 PHACTR2 PHF20 PHF21A PHLPP2 PHOX2B PI4K2B PIK3R1 PIK3R3 PIM1 PIP4P1 PIP4P2 PISD PLAG1 PLAGL1 PLEKHA1 PLEKHA5 PLPP1 PLPP3 PLSCR4 PLXNA2 PNISR PNPLA6 PNRC2 POFUT2 POLR3A POM121 POU2F1 PPFIA3 PPM1A PPM1D PPM1H PPP1R11 PPP1R12B PPP2R1A PPP2R1B PPP3CB PPP4R3B PPRC1 PRDM4 PRKAG2 PRKAR2A PRKCA PRRC2C PSAT1 PSKH1 PSMD7 PTCD1 PTCD3 PTGFR PTGR3 PTH PTK7 PTPN12 PTPN3 PTPN4 PTPRD PTPRE PTPRR PURA PURB PURG PXMP4 QKI RAB10 RAB11FIP1 RAB11FIP2 RAB12 RAB1A RAB35 RAB9B RAD9A RAF1 RALGAPA1 RALGAPB RAPGEF1 RAPGEF2 RAPH1 RASGEF1B RASSF5 RBFOX2 RBM6 RBMS1 RBMS2 RCOR3 RECK RGP1 RIC1 RICTOR RIMKLB RLIM RND2 RNF111 RNF125 RNF138 RNF144B RNF41 RNF8 RORA RPS6KA3 RPS6KB1 RREB1 RSBN1 RSPO3 RTN4 RUBCN RUBCNL RUNX1T1 RYBP SALL1 SAMD8 SAV1 SCAI SCAMP5 SCN2A SCN3A SEC14L1 SEC24A SEH1L SEL1L SEL1L3 SELENOI SEMA6A SEMA6D SENP1 SENP2 SENP5 SEPTIN11 SEPTIN2 SEPTIN3 SESN1 SESTD1 SETD1B SETD3 SETD6 SFXN1 SGCD SGK1 SH3BGRL2 SHROOM4 SIK1 SIPA1L2 SKI SKIL SLC11A2 SLC12A2 SLC18A1 SLC20A2 SLC24A3 SLC25A22 SLC25A29 SLC25A37 SLC2A13 SLC2A14 SLC2A3 SLC35G1 SLC39A10 SLC41A2 SLC4A4 SLC4A7 SLC7A2 SLC7A6 SLC9A6 SLIT2 SMAD2 SMAD3 SMAD5 SMAD7 SMARCA1 SMG5 SMURF1 SMURF2 SNPH SNRK SNTB2 SNX16 SOBP SOCS5 SOCS6 SON SORT1 SOX11 SOX5 SP1 SPAG7 SPEN SPRED1 SPRY4 SPRYD3 SPTBN2 SREK1 SRGAP3 SRPK1 SRPRA SRRM4 SRSF10 SSR1 ST8SIA3 STAC2 STARD13 STEAP3 STIP1 STK33 STK39 STOX2 STRN STX17 STXBP3 STYX SUCO SUN1 SUPT16H SYDE2 SYN2 SYNRG SYS1 SYT3 TACC1 TAF15 TAOK1 TAOK3 TBC1D20 TBC1D9 TBL1XR1 TBPL1 TCF7L1 TCF7L2 TENT2 TFCP2L1 TGOLN2 THRB THUMPD1 TIMP3 TLE4 TLK1 TLK2 TLL1 TLN1 TM2D2 TMC7 TMCC1 TMEM100 TMEM178B TMEM237 TMEM245 TMEM47 TMEM74B TMTC2 TNFSF13B TNPO1 TNRC6A TNRC6B TNS1 TOGARAM1 TPM1 TPM3 TPRG1 TRAK1 TRAM1 TRAM2 TRIM36 TRIM37 TRIM44 TRPS1 TSC22D2 TSPAN5 TSPYL2 TYRO3 UBE2I UBE2J1 UBE2Q1 UBE2V1 UBE4A UBE4B UBN2 UBR1 UBR3 UHMK1 UNC13A UNC80 USP15 USP2 USP25 USP3 USP48 USP7 USP9X UTP25 VAMP1 VAPB VAX1 VEGFA VEZF1 VPS13D VPS37C VTCN1 WASL WBP11 WDR20 WDR26 WDTC1 WEE1 WIPF1 WIPI2 WNK3 WNT2B WNT3A WNT4 WNT7A WSB1 XPO4 XPO7 XPR1 YOD1 YTHDC1 YWHAE ZBTB10 ZBTB34 ZBTB39 ZBTB41 ZBTB44 ZC3H11A ZC3H12C ZC3H6 ZER1 ZFAND3 ZFAND5 ZFHX3 ZFHX4 ZHX1 ZHX3 ZMAT3 ZMYM2 ZNF106 ZNF142 ZNF217 ZNF280D ZNF282 ZNF362 ZNF367 ZNF423 ZNF436 ZNF449 ZNF532 ZNF592 ZNF609 ZNF622 ZNF629 ZNF654 ZNF697 ZNF747 ZNRF2 ZNRF3
